Paper: PMC4693412
Gene lists read by software from the paper's tables and supplementary files (Rummagene). Names were converted to human gene symbols, whatever the organism studied; row order is not kept.

Column: 13040_2015_77_MOESM3_ESM.xlsx-Network_vertex_list_with_p_valu-Unnamed_3; 13040_2015_77_MOESM3_ESM.xlsx-Network_vertex_list_with_p_valu-Unnamed_6
Genes (12): BDNF, ETV5, FAIM2, FTO, GNPDA2, KCTD15, MC4R, MTCH2, NEGR1, SEC16B, SH2B1, TMEM18

Column: 13040_2015_77_MOESM2_ESM.xlsx-Network_vertex_list_with_p_valu-Unnamed_2
Genes (11): BDNF, ETV5, FAIM2, FTO, KCTD15, MC4R, MTCH2, NEGR1, SEC16B, SH2B1, TMEM18

Column: 13040_2015_Article_77.nxml--Gene2
Caption: all SNPs within the largest connected component of the network (Additional file 8: Table S**4**)  Shown here are the five SNPs with the highest degree, betweenness centrality and closeness centrality scores respectively, amongst all SNPs in the largest connected component of the Statistical Epistasis NetworkTMEM18KCTD15MTCH2SEC16BGeneMC4R
Genes (5): BDNF, ETV5, KCTD15, MC4R, TMEM18

Column: 13040_2015_Article_77.nxml--Gene
Genes (5): KCTD15, MC4R, MTCH2, SEC16B, TMEM18
